Paper: PMC7600158
Gene lists read by software from the paper's tables and supplementary files (Rummagene). Names were converted to human gene symbols, whatever the organism studied; row order is not kept.

Column: biomolecules-10-01396.nxml--Target
Caption: several miRNAs is involved in modulating the response to chemotherapy or other targeted treatments (**Table 1**)  Summary of the upregulation/downregulation of miRNAs and their targets involved in the drug resistance of cholangiocarcinomaPTENCLOCKPTPN12NF2NDRG2FZD8PPARγHIF-3αhOCT1DNAJB5DR4PI3KR1MMP-2-MDR1, mTORZBTB7AMcl-1SOX4
Genes (11): PTEN, PTPN12, FZD8, MMP2, DNAJB5, SOX4, ZBTB7A, MCL1, NDRG2, NF2, CLOCK
